Gene lists read by software from the paper's tables and supplementary files (Rummagene). Names were converted to human gene symbols, whatever the organism studied; row order is not kept.

Genes (5): SATB2, ISL1, ENO2, INSM1, KRT8
Column: v319.xml-Table_1-Unnamed_0

Paper: PMC10592583
